Gene lists read by software from the paper's tables and supplementary files (Rummagene). Names were converted to human gene symbols, whatever the organism studied; row order is not kept.

Genes (159): ABCC3, ADNP, AKR1B10, ALDH3A2, ALPL, ANXA2, AOX1, APOA1, APOC1, APOC3, APRT, ARHGEF12, ARID4B, ATP5MF, AUP1, BASP1, BAX, C8A, C9, CCND1, CDO1, CETN2, CIC, CKS2, CLNS1A, CNP, COL15A1, COL1A1, COL4A1, COPA, CORO1C, CSRP2, CST3, DRAP1, DTYMK, DYRK3, EDF1, EFNA1, EIF4G1, F13A1, FABP1, FBN1, FDPS, FES, FETUB, FGG, FLNB, GALNT10, GCLC, GLRX3, GLUL, GOLGA4, GPATCH4, GREM2, HEXB, HK2, HPSE, HSPA1B, ID2, IFI27, IFIT1, IGF1, IGFBP2, INHBA, IPO9, IQGAP3, ITGA9, ITGB2, ITGB4, JUNB, KDELR2, KLKB1, LCN2, LGALS1, LIMK1, MAN2B1, MBD4, MDK, MKNK1, MPV17, MRPS14, MTHFS, MYADM, NAT2, NDUFA1, NDUFA2, NDUFS6, NDUFS8, NFIB, NKTR, NNMT, NOL3, NQO1, NT5C, NUCKS1, NUMA1, OTC, PARP1, PDCD6, PDCD6IP, PDHA1, PFDN4, PGGT1B, PHIP, PHLDA1, PPA2, PRKRIP1, PRPF8, PSMD1, PSME2, PTMA, PTPRC, PURA, QDPR, QTRT1, RAB24, RAD23A, RBP1, RFX5, ROBO1, RPA3, RPL35A, RPL38, RPL6, RPLP0, RPLP1, RPS10, RPS17, RPS5, RPS6KA3, RPS7, RPSA, RTF1, RYBP, S100A13, SAA1, SAA2, SHMT1, SLC2A3, SNRPD2, SNRPE, SNRPG, SOCS2, SOD1, SOX4, SPTAN1, SRP14, STAT1, STK39, TBCE, TK1, TNFAIP3, TNK1, TOP2A, UACA, UNC5B, VCF1, VCL, XPO4
Column: 41467_2021_25195_MOESM5_ESM.xlsx-ST2CommonBiomarkersLIverCancer-MAIN_Figure_5a
Caption: to the subset of genes associated with tumor progression in human HCC (Supplementary Data **2**)  Supplementary Data 2

Genes (45): ABCC3, ADNP, ALDH3A2, ALPL, ANXA2, AOX1, ARHGEF12, BASP1, CCND1, COL15A1, COL4A1, CORO1C, EIF4G1, FBN1, GALNT10, GLUL, GOLGA4, HK2, IPO9, IQGAP3, ITGA9, ITGB2, LCN2, LGALS1, LIMK1, MAN2B1, MBD4, MYADM, PARP1, PDCD6IP, PRPF8, PSMD1, RAD23A, RFX5, ROBO1, RPS6KA3, SAA1, SAA2, SOX4, STK39, TBCE, TNFAIP3, TOP2A, UACA, VCL
Column: 41467_2021_25195_MOESM5_ESM.xlsx-ST2Up_HCC_down_eIF6het-Genes_Up-regulated_in_human_HCC_and_Down-regulated_in_eif6_-_mice
Caption: to the subset of genes associated with tumor progression in human HCC (Supplementary Data **2**)  Supplementary Data 2

Genes (17): ATP5MF, CDO1, CETN2, IFIT1, IGF1, KDELR2, KLKB1, MDK, NDUFA1, NDUFA2, NDUFS6, NDUFS8, OTC, QDPR, RPS17, SOD1, STAT1
Column: 41467_2021_25195_MOESM5_ESM.xlsx-ST2Down_HCC_up_eIF6het-Genes_Down-regulated_in_human_HCC_and_up-regulated_in_eif6_-_mice
Caption: to the subset of genes associated with tumor progression in human HCC (Supplementary Data **2**)  Supplementary Data 2

Paper: PMC8361022
